Paper: PMC9391575
Gene lists read by software from the paper's tables and supplementary files (Rummagene). Names were converted to human gene symbols, whatever the organism studied; row order is not kept.

Column: main.nxml--Biomarker
Caption: EGFR amplification. Five tumors harbored fusion genes with available targeted treatment (ALK, ROS1, RET) (**Table 2**)  Actionable and potentially actionable mutations and genomic signatures across the cohort (n=135). TKI=Tyrosine kinase inhibitor, FDA=U.S. Food and Drug Administration, EMA=European Medicines Agency, MSI-H=microsatellite instabilityEGFRERBB2METKRASROS1RETALKBRCA1/2MSI-HTMB ≥ 10
Genes (7): ALK, KRAS, EGFR, MET, ERBB2, ROS1, RET

Column: mmc3.docx-0-Gene
Genes (19): PTPRD, CDKN2B, EPHA5, FRS2, PREX2, NBN, SPTA1, RUNX1T1, EGFR, MDM2, KRAS, KEAP1, GRIN2A, STK11, TP53, LRP1B, HGF, ARID1B, EPHA3

Column: mmc1.docx-0-Gene
Genes (364): TENT5C, CUL4B, FRS2, CYP17A1, CHEK2, MKNK1, PRSS1, FGF19, TNKS, ARID1A, RET, RAD51, POLE, FAS, KDR, BRCA2, CCN6, BRCA1, PARP3, EPHB6, RAC1, CDKN2A, MSH2, TOP1, IGF1R, GNAQ, GEN1, CD274, FH, BAP1, FGF14, TAF1, ALK, RUNX1, ERG, CDK4, FGFR4, TET2, NTRK2, MAP2K4, HOXB13, CIC, FGFR1, TOP2A, CDH5, FGF23, CDK12, KMT2C, SYK, RANBP2, BRAF, DICER1, MTOR, SDHC, PARP4, MCL1, FANCD2, ZNRF3, RPTOR, FANCF, FANCE, IGF2, ARAF, GATA3, RAD51D, KEAP1, KRAS, PTCH1, CEBPA, RAD52, CYLD, PIK3CB, PRKCI, ESR1, SMARCD1, SDHA, BACH1, IGF1, MLH1, RAF1, EGFR, FLT4, ERBB2, DDR1, BLM, VHL, PIK3C3, FLT1, BTG1, MAP3K13, MYCN, CTNNB1, EMSY, STK11, LTK, PARP1, TEK, MEF2B, FANCC, IRF4, CASP8, SNCAIP, SPOP, MST1R, MERTK, PPP2R1A, PHLPP2, CDKN1B, ZBTB2, AKT2, HNF1A, SMAD3, JAK2, SH2B3, HSP90AA1, DNMT3A, PRKDC, KDM5A, MRE11, NOTCH1, TNFAIP3, CDC73, PIK3CA, PBRM1, PNRC1, CCND1, CBL, MAP2K1, MYCL, CCND2, POLD1, BCL2L1, EPHA5, TNF, GATA4, RUNX1T1, GRM3, PIK3R2, CDK8, BCL6, QKI, RICTOR, CSF1R, AXIN1, TP53BP1, FGF3, PTPRD, SMARCA4, RAD50, CTCF, SOX2, KDM5C, CHD4, FANCA, IKBKE, RARA, KMT2A, MEN1, ADGRA2, MED12, CD79B, GATA2, KDM6A, BARD1, NCOR1, TRRAP, NOTCH3, BRD4, HGF, AKT1, JUN, AXL, BCR, ERCC4, CCNE1, MAGI2, SRC, ERBB4, FGF12, CDKN1A, TBX3, GATA6, ABL2, SPTA1, ASXL1, MKNK2, TGFBR2, ROS1, MAP3K1, NUP93, NFKBIA, PLCG2, GREM1, BCORL1, APCDD1, PTPN11, DIS3, INPP4B, RBM10, PMS2, GLI1, BTK, CHD2, IKZF1, FGF10, REL, EPHA7, CCND3, EPHB1, FBXW7, PTCH2, KEL, ZNF703, EP300, IRS2, PALB2, FAT1, ZNF217, H3-3A, CBFB, NRAS, ERRFI1, TSHR, AR, RPA1, LYN, LMO1, CRKL, FANCM, SMO, PDK1, AKT3, GATA1, NF1, MET, LRP1B, MAP2K2, LRP6, GSK3B, NPM1, NTRK3, RAD54L, CDK6, CDKN2B, CRLF2, PIK3R1, ATR, NF2, PDGFRB, FAT3, KAT6A, SMARCB1, GABRA6, CD79A, MYC, ARID1B, SF3B1, WT1, IL7R, IRF2, DDR2, AURKA, NBN, FLCN, FANCG, EPHB4, STAT3, MUTYH, GRIN2A, TYRO3, TSC2, STAG2, KIT, KLHL6, ATM, CDH20, RB1, RAD51B, EPHA3, ARFRP1, ABL1, NOTCH2, TNFRSF14, FGF4, CTNNA1, PIK3CG, SLIT2, ARID2, MDM4, FLT3, CRBN, IDH1, AMER1, FGF6, DOT1L, U2AF1, CARD11, ACVR1B, TNKS2, NFE2L2, FANCI, PRKAR1A, INSR, GNA13, SOX10, TP53, EPHA6, MPL, JAK3, JAK1, DAXX, LZTR1, PTEN, PREX2, CDH2, CHEK1, NTRK1, GNA11, STAT4, NOTCH4, SETD2, ABRAXAS1, GNAS, PAK3, PARP2, GALNT12, SOX9, XPO1, SMAD4, MITF, VEGFA, MYD88, PIK3C2G, ERBB3, PDGFRA, SOCS1, SPEN, IGF2R, FANCL, PDCD1LG2, NSD1, ALOX12B, HSD3B1, MSH6, FUBP1, PRDM1, PAK5, APC, PPARG, MDM2, NKX2-1, PRKN, BRIP1, CUL3, PIK3C2B, PAX5, RNF43, TSC1, CDH1, INHBA, CREBBP, ATRX, FGFR3, BCOR
